Gene lists read by software from the paper's tables and supplementary files (Rummagene). Names were converted to human gene symbols, whatever the organism studied; row order is not kept.

Genes (15): GPR150, CXCR4, MCHR1, NMUR2, GPR63, CRHR1, ADRB3, ADRB2, C3AR1, GPR26, GPRC5B, LPAR1, GPR88, GPR146, HTR2C
Column: main.nxml--Gene_Name
Caption: those metabolism-related pathways to further validate their heterodimerization with MC3R/MC4R in vitro (Table 1, **Table 2**)  Summary of pharmacological regulation of MC4R signaling by selective GPCRsSSTR3TRHRADRA1BFFAR1GHRGLP1RGPR19GPR75GPR83NPFFR2OPRLRPRLHSSTR5

Genes (15): NTSR2, QRFPR, SSTR1, PTGER3, NPY1R, PROKR1, OXTR, NPY5R, NPY2R, NTSR1, PTGER4, PTGER1, PTGER2, SSTR2, NPFFR1
Column: main.nxml--Gene

Genes (12): GLP1R, SSTR3, SSTR5, ADRA1B, GPR19, GPR83, GPR75, FFAR1, NPFFR2, PRLH, GHR, TRHR
Column: main.nxml--Gene_1

Paper: PMC8458986
